Paper: PMC5441174
Source: Rummagene, which extracts columns of genes from supplementary tables. Genes are given as human symbols even where the study used another organism, and not in the table's order.

Column: ijbsv13p0561.nxml--Symbol
Caption: investigate the involvement of FOXM1 in different signaling pathways. Accordingly, we constructed the vector pCDNA**3**  FOXM1-associated proteins in human osteosarcoma cellsRBBP4CDC25ASKP2EP300CTNNBLin-54BCL6CDK2CDK1NFATC3
Genes (9): RBBP4, EP300, CTNNB1, CDK1, CDK2, BCL6, NFATC3, SKP2, CDC25A
